Paper: PMC12728423
Source: Rummagene, which extracts columns of genes from supplementary tables. Genes are given as human symbols even where the study used another organism, and not in the table's order.

Column: jir-18-17825.nxml-Table_4-Factor; jir-18-17825.nxml-Table_5-Parameter; jir-18-17825.nxml-Table_6-Parameter; jir-18-17825.nxml-Table_7-Parameter
Genes (5): CCL2, IL18, IL6, NLRP3, TLR4
